Paper: PMC11966058
Gene lists read by software from the paper's tables and supplementary files (Rummagene). Names were converted to human gene symbols, whatever the organism studied; row order is not kept.

Column: Table1.xlsx-Myeloid-gene
Genes (54): EVI2B, ABCC3, KDM2B, IFI27, CEBPD, EIF4E, ENG, EYA2, KCNQ3, TEX14, TTC7A, OLR1, GLA, ARHGEF10L, IVNS1ABP, SKI, IFITM3, P2RX7, MPPED2, CLU, FGL2, HIVEP2, APOE, IFITM2, PID1, ITGA5, DNM1, CIITA, HIVEP3, HTRA1, TIMP3, DNMT3A, FN1, IFNGR1, ARHGAP22, LYVE1, SKIL, CRTAC1, ASAP2, RASAL2, CMKLR1, TIMD4, TBC1D12, RPS4Y1, GPX3, ALDH2, RPS17, LCP1, CRK, S100A9, RNASE6, PLCG2, CUEDC1, PRG4

Column: Table1.xlsx-Mural-gene
Genes (321): SEPTIN9, BGN, COL6A1, EIF1B, EPB41L2, GPATCH8, TNC, CFD, PHLDB2, BCAM, RNF150, GNB1, AKAP6, RPS4Y1, TAGLN2, EIF4G3, SYTL2, MGLL, NAALADL2, HSPG2, RPL36A, SNRPD2, SCMH1, PPARG, RABGAP1, TTLL7, PKD2, OSBPL9, C1R, AIG1, ENAH, FOXN3, DNAAF9, TMEM131L, NFAT5, NME2, RPLP2, FCHSD2, ACKR3, HCFC1R1, PCSK7, ZEB2, NIBAN1, TNS2, DDR2, BBX, C1S, PAFAH1B1, RPL31, ZBTB35, TCF7L1, ZBTB16, HES4, SELENOW, LBH, TRPS1, ELOC, MON2, SMURF1, NRP1, SYNE1, EGR1, COL1A2, MAP4K4, FAM107B, IGFBP6, COL14A1, PLCL1, PTP4A3, HLA-A, FILIP1, TIMP1, DIP2C, IRAG1, TXNIP, VGLL4, DENND2B, PTK2, SPATS2L, RYR2, RB1, H2AJ, COL6A2, CACNB2, RAB1A, SPEN, PARM1, LTBP1, PTPRK, COL1A1, ZBTB7C, H1-10, COMMD1, LAMA3, COL5A2, EXT1, CTBP2, CSNK1A1, CUX1, ABCA1, PHPT1, AOPEP, RBPJ, PMP22, MYL12A, DCLK1, HSDL2, SELENOK, C12orf75, APBB2, GHR, RANBP2, ARPC2, CRIP2, SLIT3, CDC42EP4, RUNX1T1, KIRREL1, HMGN3, FOS, TMEM14B, LHFPL6, DOCK1, STEAP4, PPP3CA, WWOX, ZEB1, DGKB, CLMN, SH3KBP1, ZNF148, NR3C1, MT1E, SYF2, TRA2A, FNBP1, NDUFB2, AGAP1, PEAK1, NHS, TUBB6, FRZB, SDC2, BCL6, NAMPT, BTG1, PDIA3, CXCL12, RBX1, ANXA6, KLHL29, TBL1XR1, GGT5, DGKG, PMEPA1, SMYD3, TUBA1B, EPHA3, PHLDA2, ITPR1, CCDC3, CDC42BPA, CAMK2G, BLTP1, RSL24D1, FN1, LRMDA, RUFY3, ARHGEF10L, NTRK2, GUCY1A1, C12orf57, OSMR, CAMK1D, RPL36, EDIL3, GLUL, SLCO3A1, TUBB, TUBA1A, PCNX4, PALM2AKAP2, ZFPM2, PTPRM, TRIR, LIMA1, CACNA1C, SERPING1, HSPA8, TOMM20, RBMS1, COL4A5, TTC3, MTHFD2, FBXO32, SSR4, ANTXR1, TUBB4B, APOE, SIPA1L1, MT1X, LAMA4, CALR, FRMD4A, NUCLEOLIN, CYTH3, CDK13, LAMB2, ILK, MYC, NET1, AKAP13, PITPNC1, ZHX2, CCNY, GPX3, PPFIA2, ANK2, RBM25, HTRA1, ZFP36, APP, SDK1, EPN2, ZNF704, UBXN1, RORA, AHI1, ANGPTL4, AEBP1, CLSTN2, CLU, ATP2A2, RPS29, JMJD1C, PDK4, SOD2, NAV2, LIMS1, SNED1, COL18A1, NUPR1, PDLIM7, PKM, MT-ND4L, HIP1, GMDS, CEBPD, NID1, AKAP9, CDH13, HIF1A, TOB1, FKBP5, MOB2, THRAP3, PAM, RABGEF1, ADD1, ARPC1A, HTR1F, UBE2E2, BTBD9, PPP1CB, MYO1E, ITGB5, FABP4, ZFAND5, KIAA1217, TBL1X, MAPRE2, ANGPT1, TLN1, MPRIP, MAGI1, ATP2B4, NFIC, MORF4L2, ATP10A, COL3A1, NFASC, ITIH5, NKTR, HSPE1, RALY, PRDX2, CPQ, KCNMA1, LMOD1, PELI2, PRG4, EDNRA, BMPR2, DENND5A, KANSL1, SERPINB6, HES1, DOCK8, SH3RF3, HNRNPM, MEF2C, RBM6, SPECC1L, SOD3, PDE5A, MRTFA, RPS21, WDFY3, NCALD, GPC6, TCEAL4, NCKAP5, ZFAND3, RPL38, ARHGAP29, PSMA7, PDE1A, CDH6, NDRG2, TRIO, RRAD

Column: Table1.xlsx-Mast-gene
Genes (81): IFITM3, PPP3CA, CD74, SQSTM1, CAMK1D, MYO9B, FN1, EMP3, CAPG, JUNB, BMPR2, SLCO2B1, VWA5A, PNPLA2, HPGDS, NFE2L2, NFKB1, CPA3, CREB5, CDK15, VIM, IFITM2, ANKRD28, TSC22D2, MYCBP2, DPYD, G0S2, MS4A2, FXYD5, MYL12A, FABP4, PRKX, ACTG1, EPB41L1, CHST11, LTC4S, IGFBP4, S100A4, PLIN4, ABCC4, PRDX6, ALOX5AP, UTRN, HTRA1, SCD, ABCC1, NAMPT, HSP90B1, MACF1, PDS5B, MAP4K4, HIPK3, BRAF, RASA2, CLU, RPS4Y1, NFAT5, LMO4, HSP90AB1, LPP, MARCHF3, GSE1, CD44, ADAM12, PLIN1, RPS5, PCNX1, CRTAC1, ARPC2, TPSAB1, ADIRF, TPSB2, ZSWIM6, PRG4, MCL1, GPX3, CYBA, PBX1, SELENOK, LYST, NFKBIA

Column: Table1.xlsx-Lymphoid-gene
Genes (209): CCNL1, HSPA5, RPL37A, ABHD17A, PYHIN1, CNBP, CD44, TMA7, KLRK1, CD74, GZMH, LRRFIP1, LCP1, GPRIN3, HNRNPH1, RPL23, HNRNPA3, ARPC3, CD3D, SAP18, CDC14A, PPP1R10, NIBAN1, ATP2B1, TLE4, BCL2, LGALS1, ATM, TC2N, P2RY8, RPLP0, COX6C, RPL38, COX6B1, SEPTIN7, TGFB1, GLS, CDK17, GNPTAB, NME2, CD69, CCND3, EML4, H3-3A, RBM3, FBXO34, ADGRE5, PFDN5, YES1, VPS13C, CCDC91, HSP90B1, FNIP1, HNRNPK, RAP1GDS1, RPL27A, SQSTM1, PRKX, DUSP16, NUCLEOLIN, ERN1, ATP5MC2, RPS11, THEMIS, FN1, MAML2, PPIB, COX7A2, CAMK4, ADD3, RNF125, HMGB1, PPIA, PIK3R1, RPL31, VAV3, SET, EPC1, FNDC3B, PPP3CC, EZR, RPL7, BICDL1, ETS1, CD55, LIME1, CRIP1, CMC1, CYTIP, BCL11B, UBL5, GZMK, PLCB1, SEPTIN9, RPS17, LDLRAD4, S100A10, ZHX2, RPS21, CD2, HELZ, PHTF2, PIP4K2A, HNRNPA2B1, CIRBP, CLEC2B, FKBP5, PDE4B, SON, PRF1, JUNB, EEF1G, CTSW, OAZ1, NCALD, MAPRE2, RPS20, CTSC, IL7R, HLA-DRB1, TXNIP, DTHD1, RPS4Y1, GZMM, PLA2G2A, KMT2E, PCBP2, GNLY, GMDS, GLUD1, NKG7, UBC, NUCKS1, NFATC2, ELOB, MT-ND5, RASA1, EIF3G, NCOR2, BLTP1, ATF7IP, RGCC, CMIP, ZNF331, WNK1, SMYD3, IL32, TAGLN2, LPP, IFI16, COXFA4, CASP8, ZFP36L1, EFHD2, WAC, LUC7L3, RPL22, CBLB, HNRNPA1, EEIG2, MYH9, CDKAL1, ARGLU1, CD63, IFITM2, KLRD1, CLU, ANXA1, VIM, SRP14, ZFAND6, MT-ND4L, KLF2, PRKCB, PTPN4, ARID2, MCTP2, PUM2, HSP90AB1, GSTP1, LMNA, HNRNPDL, MYBL1, SSR2, EPB41, EIF3E, QKI, MATR3, TYROBP, COX7C, FUS, SERBP1, RPL36A, KLRB1, POLR2A, CAMK1D, TMBIM6, RFTN1, H2AZ1, MAP4, INTS6, MYO1F, TOMM7, YBX1, RPS6KA3, COTL1, SMAP2, PAN3, TNKS

Column: Table1.xlsx-Fibro-gene
Genes (75): ABCA9, ECM2, GALNT10, SPARC, CD74, GPX3, APOD, TNFAIP6, TUBA1A, ANKH, COL3A1, HMCN1, PER3, ITM2A, PCOLCE, COL14A1, NID1, PDE4D, ASPN, GALNT15, ROR1, STEAP4, MT1X, PLD3, LDLRAD4, ZNF385D, VKORC1, PTGDS, COL1A1, ENPP1, CCDC80, G0S2, RARRES1, GLI3, SSPN, BGN, DPYSL3, MARCKS, LUM, HSPA8, THBS4, NBL1, PRSS23, COL5A1, PTPRD, TNC, SGCD, PLD1, SELENOW, SH3RF3, CCN2, COL1A2, MRC2, ADAMTSL3, FABP4, DNM1, HIP1, SPOCK1, FAP, CRIP1, TUBA1B, VCAM1, LGALS3BP, ADH1B, IFI27, IER3, LSP1, PNPLA2, HTRA1, ADGRB3, SULF1, ISLR, PCSK6, ENAH, TMEM176B

Column: Table1.xlsx-Plasma-gene
Genes (340): OTUD1, TECPR2, CALU, RNF19B, SESN1, CYC1, ZNF385B, TAF7, HAT1, ETFRF1, CCN2, ANXA11, STING1, GSTT2B, CAV1, PSMB2, ENOPH1, NUFIP2, LAMA2, SH3D19, REX1BD, TOM1, LRIF1, UGP2, FKBP10, FKBP5, COL4A2, SLC25A3, MAT2A, EIF3L, SIRT2, NDUFAB1, PEBP1, ARHGEF7, SAMHD1, TPM1, MAGI2, DLC1, IFRD1, CCR10, CREBBP, UBE2G2, TIMCC, NUPR1, CFAP96, OSTF1, PDE1A, LCA5, CNOT2, POLR2B, AKT3, HSPA9, SH3BGRL3, ITGBL1, NOVA1, RFNG, NIBAN1, GGNBP2, PRKCG, WARS1, SEC23IP, AEBP1, GOLGA5, CALM3, NNMT, HBP1, BAG1, CBX7, EFCAB12, TCF7L2, SUPT4H1, CTSC, DCXR, SRP68, SRSF10, NEGR1, PDK2, WBP1L, BNIP3, DICER1, WDR91, PARD3, PPARGC1A, SELENOF, CALCRL, COX16, PLAAT3, APEX1, USP8, IFITM2, FBXL3, SMARCB1, CPQ, SLC24A3, IGFBP7, S1PR3, ABCA10, BLVRB, SEC11A, RARRES1, MRPL11, SREK1IP1, HMGB2, SLC35C1, CDC42EP4, GFPT2, SAE1, CDR2, EID1, XPA, MT2A, LRRC69, PSMA7, COPS4, CEBPD, COLEC12, GLMP, PTGFR, BCL6, PGRMC2, CFDP1, MIS18BP1, ABHD5, TMEM141, NSUN6, SLC39A3, EIF3K, WDFY2, COL6A3, OSBPL3, YJU2B, SCO2, SYMPK, LSM1, GADD45GIP1, PSMD13, SENP2, PATJ, TSC22D2, FOXO1, MRPL55, STARD13, WDTC1, SUPT6H, BAG6, ASTE1, NFIA, RNF13, SNX27, ZFPM1, GEM, NOSIP, HNRNPU, CLASP2, IGFBP5, RMND5B, AIP, MMP2, COX5B, EXOC3, CEP63, TOB1, APOLD1, MYLIP, AIMP1, ARSG, HNRNPH1, PIN4, ANKRD13C, ZNF518A, ARL6IP5, BCL2L13, LYPD6B, ATP5PD, ALDH3A2, FOXP1, LRP1, PSMD9, AREG, CTSW, SNED1, BOLA3, ADI1, EVI2A, TPK1, XRCC4, PPP2R1B, TCP11L2, CHST12, CXCL14, TTC28, DCAF5, FBXO32, PRH1, CDK17, DUT, POLR2A, PDGFRA, OCIAD2, YAF2, PDK4, PTPRG, SHISA5, PSMB9, SH3GL1, FRAT2, BAIAP2L1, DCAF8, C14orf119, LIMA1, RASSF1, MAP3K2, PUDP, ATP1A1, RAD50, RAMP2, SDHB, DHRS7B, PMP22, UQCRC2, YTHDC2, RORA, SERPINB6, ESD, GBE1, IPO9, ABCA8, MTERF4, KCNQ1, DDR2, PRKN, ID2, EGFR, TRA2B, ANKRD16, BANP, MSRA, UXT, SLC25A26, DDIT4, AP3D1, CCDC138, CASK, DCN, PAM, SYNCRIP, PSMA2, CFH, TYW1B, SLC10A1, GYS1, APOD, SREBF1, BKGD, C1orf35, SLC26A2, MT1X, CCDC6, YTHDC1, AKR1D1, SLC39A8, GPX3, MFAP1, TCEAL9, LASP1, UBQLN1, MKNK2, SLC30A1, RUFY1, SERPING1, LRRC28, SIDT1, TMBIM4, SNRPB2, EIF4EBP2, ANK3, ZNF292, MT1E, DPH6, USP54, POLG2, IQCN, FAM117B, CYP20A1, EBF1, LPP, LGMN, CRYAB, SLC11A2, USP7, APOE, SLC75A1, SORT1, RBMS1, ARHGAP20, TIAM1, CYP51A1, CLCC1, TLN1, CFAP20, CROCC, TNFRSF17, ODR4, H2BC11, APPBP2, ZBTB40, SNX9, TRIM25, NPEPPS, PCM1, CFD, RGP1, TUG1, BZW1, SLC71A1, PPIP5K2, NFE2L3, OAT, UAP1, ELF2, NOL8, PRDM11, ELAVL1, MTRFR, SMG1, UBE2A, ABCA6, H2AC6, RPS4Y1, MIA2, DRG2, FOXN2, CCT4, GPR155, LAPTM5, ERH, MFSD8, PHF14, PTPRE, AUTS2

Column: Table1.xlsx-ECs-gene
Genes (16): GPX3, MMRN1, RGS16, ABCB1, MMP28, DEPP1, FN1, NFATC2, FKBP5, HTRA1, CCL2, UTY, PRG4, HLA-DRB5, RCAN1, CRIP1

Column: Table2.xlsx-Sheet1-Unnamed_0
Genes (1908): MAOB, SYAP1, DOCK4, SERPINB9, UGDH, CMKLR2, USP31, GARRE1, PLAGL1, CCDC7, SRGN, PRKACB, KLRD1, RFX2, PPARA, PRDM1, SLC8A1, FNBP1L, PLEKHH2, EEIG2, BMP5, PPARG, CNTN5, SLC39A14, ZC3H12B, MT1A, ADAMTS16, NCAM2, GUCY1A2, GAS2L3, EVA1C, LPAR1, SLCO3A1, AGMO, PPP2R5A, BDKRB2, COL6A6, SHTN1, PYHIN1, CCDC88A, PDZD2, CHD7, NEK6, CD28, RIPOR2, CD38, ASTN2, TPRG1, SNTB1, ROBO1, PBX1, ELOVL7, ATG7, CXCL3, TNFAIP3, MTUS2, PPM1L, HAS2, SLC36A1, ARHGEF28, SYNE1, EPS8, EML1, COL14A1, CLSTN2, SHROOM4, TLR4, FGF7, ZMYM2, SPOCK1, ADAMTS17, DIP2C, FNDC1, PAK3, CD6, FMO2, TEAD1, STK17A, SAMD12, DLG2, DOCK8, RNF125, MEOX2, VAV1, MYO10, ICA1, NLRP3, DNMBP, RUNX3, PCED1B, CWC27, TRPS1, TPM1, FTL, PDK3, MMP19, DMD, SFRP2, UST, TNFAIP8, ANO10, SLC11A1, WLS, NR5A2, ELP4, FGF10, ARAP3, LARP1B, WDFY4, DAB2, TAC1, DISC1, MBOAT1, SVIL, C2CD2, TGFBR2, FRMD6, ABCA6, ENOX2, FLNB, PDK4, ANKRD27, LBH, ARHGAP35, CDH19, FAXDC2, IL7R, SFRP4, MCTP1, RILPL2, PXDN, TGFB2, EPHA4, TIMP3, UBAP2, GALNT15, CNOT6L, GBE1, SH3RF1, XYLT1, MYOC, HNRNPLL, MTUS1, SPATA6, PRKCE, TBC1D32, ELMOD3, RASSF3, AQP7, RERG, GOLM1, CYBB, POLR1F, MPPED2, AGTPBP1, SMYD3, NIBAN1, CD69, GPR137B, KPNA3, NAV2, DUSP10, GAS7, SPATA13, NEDD9, SH3KBP1, AUTS2, PHLPP1, RGS6, PRR5L, PRORP, EHD4, CYCS, PELI2, SLC2A5, EPHA3, PLIN5, GLIS3, TRIM2, STK32B, LILRB5, ADAMTS6, MYL9, SMAD6, PIK3R5, DCLK1, ITGA8, MS4A6A, ST3GAL2, FAM110B, STAT4, BAZ1B, CEP126, AFDN, AK9, LYST, BNC2, AREG, TMEM117, LPGAT1, MACROD2, EEFSEC, DHX57, SIPA1L1, HDAC9, PLEKHA5, AAK1, PDK1, JAM2, KIFC3, PLCB4, CRTAC1, DAPK1, NAV1, MSRA, KSR1, HMGN5, CCL20, RTN4RL1, AMTN, LHFPL2, SORBS2, PRR14L, SSBP2, ROR1, ARHGAP15, TBC1D2B, AGAP1, MRTFB, FOXN2, UTRN, NKAIN2, CD55, SLC12A6, PIK3R3, HMCN2, CEP112, ITGAL, SYNPO2, GBP2, BBS9, INPP5A, FOXP2, FYB1, JMY, CPED1, PLXNA2, LRRN3, PTPRM, GPC5, CIDEA, STK40, CEP192, ZNF827, DDR2, MYLK, C7, SLC38A11, MEIS2, FAT4, POLA1, CCL2, COL8A1, CACNA2D3, MYO15B, ANKRD44, KATNAL1, ADGRA3, ARSJ, MEIS1, MCTP2, OSBPL3, TPST1, SMCHD1, KLHL8, RALGAPA2, KLRK1, DGAT2, MT1X, MYO5A, PLCG2, FAM135B, RNF149, CNTN4, ABHD3, HTRA4, GRB10, APOC1, ADGRG2, KLHL22, RHOJ, MAMDC2, ACTA2, SERPINE2, DOCK6, HOMER1, ABCB1, MAP3K14, EXOC2, CDON, ABCA8, SNCAIP, PLCL2, ST8SIA4, LMOD1, SYNE3, TPM2, RNF152, ABCC5, ARHGAP42, RASGEF1B, NSUN6, BCAT1, WDR27, HGF, DOCK5, COL3A1, EYA2, OXSR1, PPP4R4, NRP1, TMTC1, ANTXR2, CNTNAP4, AOX1, HCK, NOVA1, B4GALNT3, NEO1, KANK1, MEOX1, GADD45A, FAM171A1, PAQR5, TMEM260, MYO1B, TGFBI, IGSF21, EFNA5, PHACTR2, NR3C2, PPARGC1B, SPP1, MLXIPL, DAAM2, C2CD5, PRKD1, TIE1, CDC14A, FHIT, CCDC170, HPCAL1, ARHGEF10L, PCSK6, NEDD4L, CDK14, CCDC125, CTIF, HIVEP3, RILPL1, MEF2C, NKG7, WDFY2, CCDC171, PAK1, PXDNL, PDE4A, SLC30A5, MYRIP, ABCA10, ANK3, MCAM, MET, FILIP1, COL5A2, HBEGF, SGCD, PATJ, WDR35, MFHAS1, BTK, TMEM132C, SLC4A7, GHR, MLIP, IKZF3, SCN9A, ACTN1, ABLIM1, LRRTM4, ARHGEF10, PLCE1, ELAPOR2, POSTN, DYSF, NFKB1, WAPL, CYP27C1, CRIM1, RHBDF2, MAGI2, TSPAN7, TGFBR3, BMP6, VEGFC, MLLT3, SH3PXD2A, MYO6, SMAD3, RAPGEF4, SOX5, ADGRE5, HERPUD2, ANO2, CSF2RA, SERPINA3, ZFX, KCTD16, FER, STEAP2, IL1R2, EMB, NHSL1, UBR4, NTRK2, COL22A1, ACO1, CXCL14, CCDC102B, PTPN4, CCL4, GPR183, AMOTL1, EPSTI1, ARHGAP26, HERC3, KIZ, RASGRP1, KIF20B, CRISPLD1, CALCRL, DDAH1, METTL8, SLC30A4-AS1, RETSAT, ATAD2, PLEKHG5, IL6R, SAMHD1, ACSS3, PRICKLE2, EDIL3, ISM1, HSPA1A, IL1R1, TTC13, PLA2G4C, SYBU, SYNE2, RNF144B, PLA2R1, ANKRD6, GIT2, ZBTB16, ZIC1, PLA2G7, TSPAN18, TSPAN5, STOX2, TEK, CLMP, PAPPA, IFNAR2, ABCD3, SLC39A11, RUNX1T1, L3MBTL4, WWP1, TRPC6, ARL15, ACACB, RND3, KIAA1755, TNC, EGFL7, LHFPL6, RAB31, ADD3, GK, KCND3, CDH23, PRG4, STK17B, FYN, NBEA, GPR155, NCKAP5, LAMA4, XAF1, PCSK5, RNF135, CD2AP, EGFR, MAP3K5, MAPK10, RASSF2, DDX60L, MINDY4, SCMH1, TMOD1, JARID2, UBASH3B, TCF12, LIFR, CCL18, SORCS1, SLIT3, SH3D19, MX2, STXBP6, STAB1, GAB1, HEG1, CABLES1, CD163, NOD1, IGF1R, ABTB3, INSR, SLC2A13, ZMYND8, TEX14, LPL, PPM1D, PLOD2, PARM1, TMEM91, ITGAV, CEP162, FBXO28, DHRSX, ARHGAP10, CSAD, LUZP1, BASP1, MYBL1, PAMR1, HSPH1, AFAP1, DGKH, BTBD9, RNF168, EIF2AK3, EFNB2, CD163L1, ARHGAP27, MCF2L, ADARB1, CYRIB, CXCL8, CD74, AFF3, SEC11C, HDAC8, SMAP2, PDE1A, CD8A, AQP9, TBC1D22A, SLAMF7, RBMS2, PRKCA, PLXDC2, TOM1L2, SNTG2, NTRK3, TNFRSF11A, TTC28, TMEM135, TNS1, MRPS6, TLE1, CCL3L3, DPYD, TENM1, JHY, GNLY, KLRF1, EREG, PRKN, TIAM1, PDGFC, ZNRF2, NEBL, MFSD11, RYR1, ATP10A, GPRIN3, CCR7, HMCN1, SLC2A3, MARCHF1, ADAMTS5, LDLRAD4, SCFD2, TMEM255B, INPP4B, CHI3L1, NFASC, PLAG1, CCDC91, LRIG1, PTPN22, EML4, FNIP2, AR, SLC22A23, PLA2G2A, CAMSAP1, PRKG1, RIN3, PSTPIP2, COBL, SLCO2B1, CADPS2, CPM, ELMO1, CACNB4, PLIN2, SYT1, COL6A3, RREB1, RGS1, RNF150, PNPLA7, RIN2, TBXAS1, RCAN1, TNFAIP6, ERBB4, MCM9, FBXL7, ACOD1, ADCY7, KHDRBS3, RASSF8, TRPM2, ZNF532, MARCO, PDE5A, FAM53B, RBPMS, TGFBR1, SLC16A10, KCNAB2, CYTH4, ATP11C, ITGAM, SULF1, DCLK2, PTK2B, SESN3, MYO1F, TBX5, ICOS, LYN, DAAM1, USP36, STK38L, NCKAP1L, RFTN2, CMTM8, BANP, PIK3AP1, PODXL, PPP1R9A, DDB2, TBC1D16, CERS6, KCNMA1, RAP1GAP2, SETBP1, ITPR1, NEGR1, MBNL3, GNAL, SLC15A4, FBXL4, TRANK1, PRKCB, TTC7A, CCDC57, RBMS3, ATP2A3, BEND6, LTBP2, KAT2B, GSAP, TTLL5, PNPLA2, PDGFRB, PRKD2, AKAP6, GMEB1, KCNT2, XRCC4, KDM2B, RAPGEF1, ATP8A1, TBC1D1, KLHL20, LGR4, PRICKLE1, SLC1A3, GLI3, TMEM233, SMCO4, CNKSR3, UBTD1, TRIM24, GULP1, RUNX1, MANBA, ST8SIA6, APOLD1, MRC1, FGD5, NOTCH4, B3GALT1, PDZRN4, PRPF40B, TBC1D9, ZBTB46, QKI, RGS16, ZNF710, LMBR1, VRK2, ARHGEF17, EPHA6, CALD1, KIF21A, IFNG, ADCY5, GYG2, OXCT1, SLF1, CDC14B, DLG5, SP110, TSHZ2, MOB3A, NFATC2, CXCL10, MTREX, FGD4, MB21D2, MCOLN2, ARID3A, ZNF385D, RARRES1, STK39, SEMA3E, PARN, SLC1A1, CLIC5, PDE10A, ADGRB3, DOCK2, NLRC5, BCL2A1, SIGLEC1, SLC10A7, PTPRF, FMNL2, GFPT2, CEMIP2, ASAP1, PLEKHA6, TGM2, SRGAP1, TMEM131L, RANBP3L, ARHGAP4, ITK, FGF14, ADGRF5, PDE7A, HTR1F, OLA1, MID1, CLEC2D, EBF2, MN1, ZHX2, POLR2A, ACSS2, EPB41L1, CENPP, CMIP, EIF2B3, RBPJ, ZFYVE9, DNAH6, PITPNC1, ACTN2, UBE2E2, SPTLC2, IGF2BP2, SHANK3, RAB3C, ANKAR, LRRC1, PPL, EMP1, DNM3, CAMK2D, SLC40A1, FAM107B, ARHGAP20, KCND2, MAGI3, NFATC1, TMEM196, PLCL1, PLVAP, FLRT2, DYNC2LI1, PPP2R2B, SEMA3C, HYCC2, SUPT3H, KIAA1671, SESTD1, GRAMD4, CNTRL, CTNND1, ARHGAP6, GALNT11, FBXW4, RASA3, STC1, SCARB1, NRXN1, EXOC6, JAG1, HLA-DQA1, SOCS6, LRRC4C, BCL11B, MMP16, HPGD, GLDN, NRIP1, CDH13, TPO, MDFIC, CACNA2D1, CSF1R, NGF, BANK1, CPEB2, DIO2, DENND2B, KALRN, PTPRE, LYVE1, PTCHD4, STARD13, INPP5B, GALNT18, HLCS, POU2AF1, BCR, SOX6, ARHGAP28, RYR2, SAMD4A, ATP1B3, MYH10, ADH1B, PAG1, NEURL1B, MMP1, GFRA1, IL1B, JCHAIN, AKAP10, COBLL1, ANK2, PECAM1, PRKCH, GNA12, PAM, PPP3CA, ARMC2, FOXO1, PREX2, COL15A1, HSDL2, DOCK10, SFMBT1, ERRFI1, MAML3, IGFBP7, NXN, FAM228B, PTPRD, CXCL2, LCP2, MRPL1, DERL3, RASAL2, A2M, GMDS, PIP5K1C, SEMA3D, BTNL9, ALCAM, PDZRN3, NCF1, MTMR2, GABRA4, GFRA2, ARMC9, CIDEC, PALM2AKAP2, PLEKHA1, BIN2, EPYC, MS4A14, ITGA1, RPGR, TMEM106A, DDX10, SPOCK2, MYO1E, PTCH1, IGFBP3, CD109, KDR, FRMD4A, EXT1, TCF7L2, C1QTNF7, GPC6, ANKRD28, SDK1, KMO, RESF1, AJAP1, TNIK, MARCHF3, TLL1, ACSL1, PDE4D, N4BP1, MYO1D, CAB39L, COL12A1, CAMKMT, MTARC1, ADCY3, MOB3B, NSUN3, CCSER1, ANOS1, CHRM3, NAALADL2, ZNF407, PIK3R1, PSMA1, TXNDC5, TTLL7, GTF2IRD1, CD44, ADCY4, RUBCN, KLHL3, MRPS22, ABCA1, JAZF1, SNED1, UNC5C, TFCP2L1, ADAM22, ADAMTS1, ERO1B, TET1, MYH11, PLXND1, ARHGEF11, PTPN9, IL10RA, SEMA3A, KLB, GABRB2, SYTL2, CCDC3, SREBF2, CPPED1, P2RX7, DAPK2, ZDHHC14, TTBK2, TPK1, BCAR3, GASK1B, EP400, ZNF618, CCL5, FREM1, CNTNAP3, FABP4, BACH1, FAM13A, SOBP, ABLIM3, FMN1, NT5DC1, HIBADH, ASAP3, BICC1, NR4A3, PIK3C2B, TACR1, ATE1, APBB1IP, CTBP2, MS4A7, COL4A4, TNFRSF1B, CENPE, RUBCNL, MGAT4C, TTC7B, TLE4, PARD3, RNF213, LRRC2, ZMIZ1, PPFIBP1, SLC23A2, RNF19B, KCTD20, DNAAF9, CLMN, IGFBP5, ATXN1, HLA-DPB1, DOCK11, GPR132, EBF1, DIP2B, EPB41L4A, XRRA1, SLC44A2, SH2D3C, SARNP, CD84, GGTA1, THEMIS, SLC38A1, DRC8, ZNF608, CLIP4, CUEDC1, PDGFD, MYPN, PLAT, MCUB, GOLGA8A, CXCL12, MADD, GCH1, ZNF521, TPM4, TCF7L1, PLD1, KLHL29, CHL1, ADAMTS3, TRERF1, MAN1C1, REL, PRTG, ANKRD36B, DPYSL3, ELL2, ADAM23, DENND1A, NTNG1, ZNF438, VKORC1L1, FGF13, RBMS1, CCDC85A, PSD3, PRUNE2, EFCAB13, YES1, PTGS2, RBM47, PTGIS, GRAMD1B, ADGRL4, TSPYL2, PCNX1, MAP2K6, REV3L, SCGB2B2, BMP2K, FBXO32, BACE2, CR1, ABCD2, PRRX1, PPP1R12B, RCAN2, FRMD4B, ADAM12, DISP1, SLC16A7, ANGPT1, ABI3BP, NOSTRIN, FAT1, ITGA4, FTH1, GRK5, TSPAN15, PARP8, FLT1, LTBP1, SMARCA2, PTPRG, SIK2, THBS1, PTPN1, NID2, ARHGAP18, PTPRB, LRP1B, HPGDS, CPXM2, FCGR2C, NRP2, ERC1, ITGA11, POU2F2, EIF4E, HLA-DRA, ITPRIP, ALDH1A2, CYRIA, SMOC1, TOP1, GALNT7, PTPRK, WDR45B, STEAP4, ST6GAL1, COL21A1, PLXDC1, ITPKB, EZR, WWTR1, NFIB, GJA5, HERC6, TMEM150C, FAP, PLIN1, PCNT, ARHGAP22, ITGA7, RUSC2, VPS45, MBOAT2, PGAP1, CREB5, NPHS1, S100A8, USP13, KIFAP3, VCAN, PDE4B, SMAD1, TET2, SEC22A, PTPRS, LPIN2, FAM222B, GCNT2, RGMA, PKD1L2, SV2B, BOC, P2RY6, SEMA5A, KCNQ1, KYNU, MINK1, ZBTB7C, MEGF9, NAV3, PCDH17, DIAPH2, PIEZO2, TRAPPC9, CCDC141, JUN, RTN1, PHF21A, PPP1R21, PLCB1, ABCC4, SEMA6D, TPD52, NMD3, PDLIM5, PTGDS, PALMD, APBB2, CDH6, GRK3, MECOM, ITPR2, HTR2A, SCARA5, SLC2A12, SPRED1, DCAF10, LSAMP, NTN4, SEMA4A, MYCBP2, KIAA0825, RASGRF2, PTGDR, CEP83, DPH6, ENTPD1, PTPN14, SELE, RAPGEF5, PHLDB2, EVI5, MSI2, TRPC1, TIMD4, PDE1C, SVEP1, XPO4, ZNF516, ATP8B1, IL15, SLA, CSN1S1, F8, SDC2, DCC, DNMT3A, RHOH, C6, RFTN1, MFAP5, FGD6, AFAP1L1, FNBP1, PARD3B, RALGPS2, FBXW7, SLC12A2, ARHGAP30, EBF3, ERG, GUCY1A1, RGL1, FRY, PRR5, FAM135A, PCGF5, CHST15, MS4A4E, PLAUR, GNPTAB, SH3RF3, NCALD, AHR, TNS3, TBC1D14, FHAD1, USP53, FHOD3, COLGALT2, ITIH5, ZNF611, IL4R, CNKSR2, NEXN, HCST, GNG7, CELF2, PIGL, THBS2, TET3, PRDM16, SPAG17, SIPA1L3, EPB41, ABHD12, VAV3, WNT5B, HNMT, RPS6KA2, HMGA2, GPD1, NCF2, MITF, MCC, RORA, GPAM, ADAMTS4, ITFG2, DOCK9, SSR4, PARVB, TRIQK, IKBKB, PTGFR, SH3PXD2B, TBX15, SNX29, GFOD1, TACC2, HRH1, SGIP1, ANKH, CHST11, ID2, PDE7B, COL27A1, PRKRIP1, PLS3, ANO5, SLIT2, FAM117B, B4GALT5, MTA3, VGLL4, CD36, KLF6, MIPOL1, SYK, IFI44L, EPHB2, CCL4L2, GGA2, NCEH1, BIRC3, SLC6A6, ZNRF1, HSP90AA1, SPSB1, PPFIA2, RAD51B, TLR2, SPTLC3, THSD7A, MAGI1, SORT1, TFRC, RNASE1, PGM5, NIPAL2, LMCD1, TENT5A, UBR1, SLCO2A1, MAP4K4, EMCN, ZNF704, MERTK, ARSB, CRYZL1, WDSUB1, HAS1, ARAP2, PIWIL4, PLPP1, HEATR5B, JAK2, RPH3AL, ZDBF2, AMPD3, CEMIP, ADGRE2, SRBD1, USP40, CMSS1, SEPTIN6, NAMPT, LDB3, OLR1, RRAS2, UACA, DEGS1, SORBS1, CHSY3, AOAH, ADAMTS2, F13A1, ZNF385B, ADGRL2, SLC18A2, TTC39B, TOP6BL, EPB41L3, AKAP12, RAB20, GRB2, SLC7A6, ANKRD29, RRAD, EDNRA, MYOM1, CADM1, TSC22D2, HRH2, ADAP2, ZNF331, TESK2, FLI1, TNFRSF21, CIITA, SPNS2, ISG20, DDI2, ZCCHC2, ANKRD26, ARHGAP31, RSPO2, FOXK1, ROBO2, RCSD1, BCKDHB, PTPRC, PPP2R5C, TOGARAM1, ZNF423, TAGLN, MMRN1, COL4A1, IL18R1, ZEB1, TM4SF1, FKBP5, CCN5, NR1H3, SLC39A8, NTM, TLN2, FAM241A, CNTNAP3B, SCARA3, SLC60A2, NCOA3, TWIST2, HAVCR2, HIP1, CBLB, HIF3A, INPP5D, RSPO3, MME, CACHD1, SLC43A2, COL4A2, CP, PALS2, ITGBL1, DNAH14, CACNB2, PI16, TMEM108, LPCAT2, SMOC2, FAM13C, SERPINE1, ABCC6, CEP128, LVRN, CTTNBP2, ZEB2, LEPR, DPY19L3, ADIPOQ, SLC9A9, HK1, TIMM23B, SP140L, ITGB8, CGNL1, KAZN, EPB41L2, ADGRD1, FCGR2A, OXR1, CD83, PRDM5, ACVR2A, ATF6, ETV6, NRXN3, LAMB1, FABP5, OSMR, ITSN1, MTSS1, MCU, MEF2A, ZFYVE28, MIOS, SOX13, AP2A2, PLIN4, TANC1, OPHN1, SFMBT2, CREM, NEURL2, GPSM2, TRHDE, INHBA, ITGA9, LDB2, PTPRJ, MX1, GEM, DLC1, PID1, ESR1, NLGN1, PLXNA4, IL18, CUX1, TBX2, CPA3, PRKAG2, SPTBN1, TC2N, ABCC3, MAN1A1, DIPK2B, VWF, CACNA1C, KDM4B, KLHL5, PCOLCE2, ANGPTL4, STIM2, ENOX1, SLC7A2, SFRP1, HIPK2, PKP4, DYNC1I1, ACSL4, SKAP1, NPL, PCDH9, FCHSD2, PDE3A, IER3, MMP3, SPON1, ZNF462, MIS18BP1, MAP1B, TOX, LGMN, ADAMTSL1, ADAM28, CBL, TMEM65, IL32, GAK, ETS1, EMSY, PDGFB, CSGALNACT1, COLEC12, MPDZ, COMP, RAB11FIP1, KCNJ15, TTN, CPVL, MAML2, EHBP1, MYO5C, SH3BP2, SLC7A8, NTN1, PLEKHG1, APOD, TBCD, CTSL, COL5A3, PRKCQ, TIAM2, TNF, GPR173, RAI14, NINJ2, C1GALT1, SEL1L3, FAM20C, FGF2, SLC25A12, ATP8B4, KCNJ6, PKD1L1, ADAMTS12, IL2RA, CTNNAL1, ZNF277, DSE, KCNIP2, MBP, HECW2, DGKI, ABCC9, RNGTT, MGLL, FUT8, ADCY1, LY86, PTPN13, P2RY14, ARHGAP24, ST3GAL6, DCBLD2, NCK2, TCF4, PDGFRA, KIRREL1, LIPE, JAM3, FMNL3, ARHGEF3, NHS, ITPRID2, RHOXF1, LDLRAD3, ZZEF1, IGFBP6, GRIA3, MICAL3, AKNA, HK2, RASGRP3, QTMAN, DACH1, DYNC2H1, LIMCH1, COL25A1, PIK3CA, ST3GAL5, RFX3, MARK1, ATP2B1, WWOX, MGAT4A, MYO9B, BACH2, STON2, AOPEP, TBC1D12, RAPH1, LNX1, TMEM156, DMXL2, KIAA1328, COL1A1, UNC13B, TRAF1, NEK7, FAM184A, SYTL3, HLA-DPA1, LCP1, SYT17, TSPAN2, BLNK, RNF24, PPP2R3A, SMURF2, ABCA9, CMYA5, IGF1, CCL3, HBB, RNF19A, PLCXD3, HSPG2, KLHL6, RETREG1, EDA, SLC25A43, MTHFD1L, LAMA2, LRFN5, RIPOR3, LAMA3, HS2ST1, GIPC2, CFAP54, NIBAN2, TENM3, TANC2, SPECC1, HMOX1, ANTXR1, CRYBG1, MT2A, VWC2, CHI3L2, AMPH, CDH11, ADGRL3, VCAM1, CC2D2B, BMERB1, PRKAR2B, MSR1, PLEK, NINL, CHN2, IKZF1, BMF, RAPGEF2, CD2, CTDSPL, SIPA1L2, THBS4, MAST4, ENPP1, ITGA6, PDE3B, IQGAP2, NSD2, SAMSN1, SHANK2, CLEC7A, GNAQ, TNFRSF10B, ADAMTSL2, STXBP4, BMPER, UGCG, HS3ST2, ELN, RERGL, PDE4C, BCL2, FPR3, LYRM4, FGD2, MTMR3, EPB41L4B, GRID2, CCND3, EPHA7, ELOVL5, MAD1L1, YPEL2, TANK, LRRC8D, ADAMTSL3, ZFPM2, VIPR1, GALNT10, DTNA, SEMA6A, ALG14, PIK3CB, EPAS1, TSPAN9, BMAL2, MSRB3, KCNN3, PBX4, LMO3, CYYR1, HHIP, CFH, USP37, PIP4K2A, FGR, COL18A1, SUPT5H, ANO1, LRRC28, SMAD9, GPRC5A, LIMK2, MAOA, SFI1, IMMP2L, BCAS3, CXCL1, NEDD4, APOE, NOTCH3, PRDM6, FOXO3, NOX4, ZHX3, ARHGAP25, CCL14, ARHGAP29, CREB3L2, CFAP69, IBTK, FAM20A, TSHZ1, ANGPT2, CD200, LCLAT1, CRYBG3, TFEC, GTF2F2, WDPCP, SPAG16, CCL8, ME2, MGAT5, TPD52L1, F5, NUAK1, LOXL2, NALF1, ENPP2, AP3S2, MALT1, PLPP3, RASSF4, GABRE, ST6GALNAC3, PDLIM3, GLCCI1, ME3, VSIG4, CRISPLD2, ADAMTS9, HDAC7, DGKD, ME1, GSE1, INVS, ARRB1, KITLG, ZFHX3, GABRB1, TMTC2, SGPP1, IRAK2, KCNQ3, KIAA1217, DOP1B, PKNOX2, PIK3CD, CCDC88C, PAPSS2, DAB2IP, MAGED1, NPR3, PPP1R16B, SULF2, VIT, ENAH, TMEM51, LURAP1L, TBC1D2, C1orf21, CLNK, EEPD1, PELI1, VPS50, PRKX, TNFRSF10D, NLN, HPSE2, ALOX5, DHRS3, RYR3, ACVR1, PACS1, FBN1, DENND2A, CMKLR1, LYZ, DEPTOR, CRTC1, KLF12, ARHGEF6
